Paper: PMC4872073 (part 4 of 4)
Gene lists read by software from the paper's tables and supplementary files (Rummagene). Names were converted to human gene symbols, whatever the organism studied; row order is not kept.

Column: supp_gkv1528_nar-02930-x-2015-File004.xlsx-Table_S2C-Unnamed_3
Caption: SUPPLEMENTARY DATA
Genes (2190): ABAT, ABCA2, ABCB1, ABCC1, ABCC10, ABCF3, ABCG2, ABHD10, ABHD11, ABHD14A, ABHD17A, ABHD17C, ABTB2, ACAA1, ACAD8, ACAD9, ACADM, ACADS, ACAP3, ACAT1, ACAT2, ACBD5, ACBD6, ACO1, ACO2, ACOT13, ACOT2, ACOT7, ACSF2, ACSM1, ACSS2, ACTR1A, ACTR1B, ACTR3B, ACTR5, ACTR6, ACY1, ADAM22, ADAM23, ADAMTS1, ADAMTS17, ADAT2, ADCK5, ADSS1, ADSS2, AFAP1L1, AFG2B, AFMID, AGAP3, AGK, AHSA1, AIDA, AIFM1, AIP, AK1, AKIRIN1, AKR1A1, AKR1C3, ALAD, ALDH1A3, ALDH1B1, ALDH3B1, ALDH4A1, ALDOC, ALG12, ALG8, ALK, ALKBH2, ALKBH6, ALKBH7, ALOX15, ALOXE3, ALX4, AMACR, AMD1, AMOT, ANAPC4, ANKRD46, ANO8, ANTKMT, ANXA6, AP1G2, AP1M2, AP1S1, AP2A2, APBA2, APBB3, APCDD1, APOO, APRT, APTX, AREL1, ARF5, ARF6, ARHGAP27, ARHGAP33, ARHGAP45, ARHGDIA, ARHGDIG, ARHGEF10, ARHGEF16, ARHGEF19, ARHGEF3, ARL15, ARL2, ARL4C, ARL6IP4, ARL8A, ARMC6, ARMC7, ARPC3, ARTN, ARV1, ARVCF, ASB13, ASIC1, ASL, ATAD3A, ATAD3B, ATG3, ATG9B, ATOH8, ATOX1, ATP10D, ATP1B3, ATP23, ATP2A1, ATP5F1A, ATP5F1C, ATP5F1D, ATP5MC1, ATP5MC3, ATP5ME, ATP5MG, ATP5MJ, ATP5MK, ATP5PB, ATP5PD, ATP5PF, ATP6V0B, ATP6V0D1, ATP6V0E1, ATP6V0E2, ATP6V1D, ATP6V1E1, ATP6V1F, ATP6V1G1, ATPAF2, AUP1, AVEN, AVPI1, AZGP1, B2M, B4GALNT3, B4GALNT4, BABAM1, BACE2, BAD, BAIAP2, BAIAP3, BARX2, BAX, BBLN, BBS12, BBS2, BCAR1, BCAS4, BCCIP, BCHE, BCKDHB, BCL2L1, BDH1, BDH2, BICDL1, BID, BIK, BIN1, BLOC1S4, BMP1, BMX, BOLA1, BOLA3, BOP1, BPGM, BPHL, BRAT1, BRF2, BRIX1, BTBD1, BTG2, BYSL, BZW2, C16orf89, C1QBP, C1QTNF3, C1orf56, C3orf52, C6orf136, CA12, CABP7, CACFD1, CACYBP, CADM1, CALML4, CAMK1, CAMK2B, CAMK2D, CAMKMT, CAPN10, CAPN13, CAPN2, CAPNS1, CAPRIN2, CARD14, CARD6, CARS2, CASP6, CASP9, CAVIN1, CBR1, CBX1, CBX2, CBX8, CCDC106, CCDC107, CCDC85B, CCDC86, CCDC88C, CCM2, CCN1, CCND3, CCNE1, CCNG2, CCNL2, CCS, CCT2, CCT3, CCT4, CCT5, CCT6A, CD163L1, CD200, CD24, CD274, CD276, CD2BP2, CD320, CD47, CD59, CD82, CD9, CDC123, CDC25A, CDC34, CDC42EP2, CDC42EP4, CDC42SE1, CDH24, CDHR1, CDK10, CDK18, CDK2, CDK5R1, CDK7, CDK8, CDKN2A, CEBPA, CENPB, CENPT, CENPV, CES4A, CETN3, CFAP410, CFAP68, CFAP91, CFL1, CGN, CGREF1, CHCHD1, CHCHD10, CHD1L, CHD7, CHEK1, CHMP4B, CHRM1, CHST12, CHST2, CIAO2B, CIAO3, CIAPIN1, CINP, CISD1, CISD3, CISH, CITED2, CITED4, CKB, CLCN2, CLDN4, CLEC7A, CLIC5, CLIP2, CLK2, CLN3, CLN5, CLNS1A, CLP1, CLTA, CLYBL, CMAS, CMPK2, CNDP2, CNIH3, CNP, COA1, COA3, COA6, COG2, COL18A1, COL28A1, COL3A1, COL4A5, COL6A1, COLGALT1, COMMD5, COMMD6, COMT, COMTD1, COPS4, COPS5, COPS6, COPS7A, COQ3, COQ6, COQ9, CORO1B, CORO1C, COTL1, COX10, COX14, COX17, COX4I1, COX5A, COX5B, COX6A1, COX6B1, COX6C, COX7A2, COX7B, COX7C, COX8A, COXFA4, CPA6, CPE, CPNE7, CPOX, CPQ, CPT2, CPTP, CRACR2B, CRADD, CREB5, CRISPLD1, CRISPLD2, CRLF1, CROT, CRTC1, CRY2, CRYAB, CRYL1, CRYZL1, CSNK1E, CSNK1G2, CSPG5, CSRNP1, CSRP1, CST3, CTPS1, CTPS2, CTSH, CUEDC2, CUTA, CWC15, CXCL14, CXXC5, CYB561A3, CYB5A, CYB5B, CYB5R3, CYC1, CYP2J2, CYP46A1, CYTH1, CZIB, D2HGDH, DACH1, DALRD3, DAPK1, DBI, DBNDD1, DBNL, DCAF13, DCBLD2, DCTN2, DCTPP1, DCUN1D5, DDAH2, DDO, DDR1, DDX28, DEAF1, DECR1, DECR2, DEFB132, DEGS2, DENND5A, DFFB, DGAT2, DGCR6, DGKQ, DGLUCY, DGUOK, DHDDS, DHDH, DHODH, DHRS1, DHRS12, DHRS4, DHRS7, DHX30, DHX37, DIO3, DIPK1A, DIPK1B, DIPK2B, DLEC1, DLG2, DLL1, DLL3, DLST, DLX3, DMAC1, DMAC2L, DNAAF2, DNAJA1, DNAJB1, DNAJC12, DNAJC17, DNAJC2, DNAJC30, DNAJC6, DNAJC8, DNASE1L1, DNASE1L3, DNPH1, DOCK4, DOHH, DOK4, DOLK, DPH2, DPM3, DPP3, DPP7, DPY30, DTD1, DUS1L, DUS2, DUSP1, DUSP15, DUSP2, DUSP23, DUSP3, DVL1, DVL2, DYNC1I1, DYNLRB1, DYNLT1, DYRK1B, E2F4, E2F5, E2F6, E4F1, EBP, EBPL, ECE2, ECHDC3, ECI1, EDC4, EDN2, EDRF1, EED, EEF1AKMT1, EEF1G, EEFSEC, EEPD1, EFNB1, EFR3B, EFTUD2, EGFL7, EGLN3, EHMT2, EID2, EIF1B, EIF2B2, EIF2B3, EIF2B5, EIF3B, EIF3D, EIF3K, EIF4A2, EIF4E2, EIF5B, ELAC2, ELF5, ELFN2, ELL3, ELMO3, ELOVL3, ELOVL6, ELP4, ELP6, EMC3, EMC8, EME2, EMILIN3, EML2, ENDOD1, ENDOG, ENGASE, ENHO, ENO2, ENTPD2, ENTREP2, EPAS1, EPB41L1, EPDR1, EPHA1, EPHB3, EPHB6, EPHX2, EPHX4, EPN3, EPS8L2, ESD, ESRRA, ETFB, ETNPPL, ETS2, EVL, EVPL, EXOC3L1, EXOC7, EXOSC2, EXOSC3, EXOSC4, EXOSC7, EYA3, F3, FABP6, FADD, FAH, FAM110A, FAM111B, FAM162A, FAM241B, FAM3D, FAM53B, FARS2, FARSA, FASN, FASTK, FASTKD1, FASTKD5, FBXL15, FBXL6, FBXL7, FBXL8, FBXO10, FBXO2, FDFT1, FDPS, FDX1, FDX2, FECH, FERMT1, FGD6, FGF18, FGFR1, FH, FHOD1, FHOD3, FIBP, FIG4, FIS1, FKBP3, FKBP4, FKBP5, FLAD1, FLOT2, FMO4, FN3KRP, FNTA, FOXH1, FPGS, FRA10AC1, FRMD5, FSCN1, FTL, FUCA1, FUNDC2, FXR2, FZD5, G6PD, GAB3, GABARAPL1, GADD45B, GADD45G, GADD45GIP1, GALE, GALK1, GALNT11, GALNT14, GALNT18, GALT, GAMT, GAPDH, GAPDHS, GARNL3, GAS6, GATA2, GATA6, GATB, GATD3, GBA2, GCA, GCDH, GCH1, GCNT2, GCOM1, GCSAM, GDAP1, GDI1, GDPD5, GEMIN7, GET4, GFER, GFM2, GFOD2, GFUS, GHR, GIGYF1, GIPC1, GJB1, GLA, GLI4, GLIPR2, GLIS1, GLMN, GLMP, GLRX, GLRX3, GLS2, GLYATL3, GM2A, GMDS, GMIP, GMPR, GNAI2, GNL2, GOLGA8A, GOLIM4, GOT2, GPAT2, GPAT4, GPATCH3, GPATCH4, GPC1, GPC2, GPD1, GPER1, GPI, GPN3, GPNMB, GPR146, GPR156, GPR158, GPX1, GPX4, GRAMD1C, GRB14, GRHPR, GRID2IP, GRIN1, GRK5, GRPEL1, GRTP1, GRWD1, GSN, GSS, GSTA1, GSTA2, GSTA4, GSTK1, GSTM3, GSTO1, GTF2A2, GTF2B, GTF2F2, GTF2H4, GTF2H5, GTF2I, GTF3C5, GTF3C6, GTPBP3, GTPBP8, GUK1, GYG1, H2AJ, H2BC12, H2BC21, H2BC5, HACD1, HACL1, HAGH, HAGHL, HARS2, HBQ1, HCCS, HDAC10, HDAC3, HDHD3, HDHD5, HECTD3, HELLS, HELQ, HELZ2, HEMK2, HENMT1, HES7, HEXD, HEY1, HIBADH, HIGD1A, HIGD2A, HINT1, HIP1, HK1, HLX, HMBS, HMGB3, HMGCS1, HMGN3, HMOX1, HMOX2, HNRNPAB, HNRNPD, HNRNPDL, HOMER3, HOMEZ, HOXA10, HOXC11, HOXC12, HOXC13, HOXC4, HOXC5, HOXC6, HOXC8, HPCAL1, HPF1, HPN, HPRT1, HPS6, HS6ST1, HSBP1, HSBP1L1, HSD11B2, HSD17B1, HSD17B10, HSD17B14, HSD3B1, HSD3B7, HSF4, HSP90AA1, HSP90AB1, HSPA1B, HSPA4L, HSPA8, HSPB1, HSPB8, HSPBAP1, HSPBP1, HSPH1, HTR7, HYAL2, IAH1, ICAM3, ID1, ID2, ID3, IDH2, IDH3B, IDI1, IDUA, IFITM3, IFNGR2, IFT25, IFT46, IGFBP2, IGSF5, IGSF8, IGSF9, IKBKE, IL11RA, IL15RA, IL17D, IL17RC, IL1RN, IL27RA, IL32, IL36RN, IL38, IL6R, ILDR1, ILK, IMMP2L, IMP3, IMP4, IMPA2, ING2, INO80C, INSL5, INTS12, INTS9, IP6K2, IPO9, IQGAP2, IRF3, IRF6, IRX3, IRX5, ISCA2, ISG20L2, ISM2, ITGA3, ITGB1BP1, ITPRID2, IVD, IVL, IZUMO4, JAG2, JAKMIP1, JKAMP, JPT1, JUN, JUNB, JUP, KALRN, KANK1, KAT2A, KCNC4, KCNG3, KCNIP3, KCNK13, KCNN2, KCNS3, KCTD1, KCTD10, KCTD2, KDM1A, KEAP1, KGD4, KIAA1586, KIF3C, KIFC3, KIT, KLF15, KLF6, KLHDC8B, KLHL17, KLHL20, KLHL25, KLK4, KLRG2, KMO, KNOP1, KPNA5, KPTN, KRABD3, KRT2, KRT8, KRTCAP3, KYAT1, KYAT3, LACTB, LAD1, LAGE3, LAMA5, LAMTOR1, LAMTOR2, LAMTOR5, LARGE1, LARGE2, LARS2, LDAF1, LDB1, LDHA, LDHD, LDLRAD3, LENG9, LGI2, LIF, LIM2, LLGL2, LMBR1L, LMCD1, LMF1, LPAR2, LPAR6, LPCAT3, LPCAT4, LPIN3, LPXN, LRCH4, LRFN4, LRP8, LRRC45, LRRC52, LRRC7, LRRN1, LSM1, LSM10, LSM2, LSMEM2, LSS, LTA4H, LTBR, LTC4S, LUC7L, LXN, LYN, LYPLA2, LYPLAL1, LYRM4, LZTS2, MACROD1, MAD2L1BP, MAEA, MAF, MAFB, MALL, MALSU1, MAN2C1, MANEAL, MAP2, MAP2K3, MAP3K14, MAP3K15, MAP3K6, MAP3K8, MAPK12, MAPK15, MAPRE1, MAPT, MARCKSL1, MAST1, MBLAC1, MCAT, MCCC1, MCF2L, MCOLN1, MCRS1, MDH1, MDH2, MEA1, MEAK7, MECR, MED11, MED17, MED24, MED27, MED28, MED31, MED4, MEMO1, MESP1, MEST, METAP1D, METAP2, METRN, METTL17, METTL23, METTL5, METTL8, MEX3A, MEX3B, MEX3D, MFGE8, MFSD11, MGMT, MGST2, MGST3, MICA, MICAL1, MICALL2, MICOS13, MICU1, MICU2, MIDN, MIF, MIGA2, MINK1, MIPEP, MITD1, MIX23, MLKL, MLX, MLXIPL, MLYCD, MMEL1, MMP11, MOCS1, MOCS2, MON1A, MOSPD3, MOV10, MPC2, MPDU1, MPHOSPH6, MPLKIP, MPP1, MPP2, MPST, MPV17, MPZL2, MRI1, MRM3, MROH6, MRPL13, MRPL14, MRPL15, MRPL16, MRPL17, MRPL18, MRPL20, MRPL21, MRPL23, MRPL24, MRPL27, MRPL28, MRPL32, MRPL33, MRPL34, MRPL36, MRPL37, MRPL38, MRPL39, MRPL4, MRPL41, MRPL43, MRPL44, MRPL46, MRPL47, MRPL50, MRPL53, MRPL55, MRPL57, MRPL58, MRPL9, MRPS11, MRPS15, MRPS16, MRPS17, MRPS18A, MRPS21, MRPS22, MRPS24, MRPS25, MRPS30, MRPS31, MRPS33, MRPS34, MRPS5, MRPS9, MRTFA, MSRB1, MSRB2, MT3, MTA2, MTCH1, MTCH2, MTERF1, MTERF2, MTERF3, MTFR1L, MTHFD1, MTMR14, MTRES1, MTRF1L, MTSS2, MTX1, MTX2, MVD, MVK, MVP, MXD1, MYC, MYD88, MYL12A, MYL6, MYLIP, MYLK, MYOF, MYORG, MYRIP, MZT2A, NAA10, NAA38, NAB2, NABP1, NACC1, NADK, NAGK, NAIP, NALF2, NANP, NAPEPLD, NAPRT, NARF, NAT14, NAXE, NBEAL2, NCALD, NCK2, NCKIPSD, NCS1, NDN, NDOR1, NDRG2, NDRG3, NDUFA1, NDUFA10, NDUFA11, NDUFA12, NDUFA2, NDUFA3, NDUFA6, NDUFA7, NDUFA8, NDUFA9, NDUFAB1, NDUFAF1, NDUFAF2, NDUFAF4, NDUFAF6, NDUFAF8, NDUFB1, NDUFB10, NDUFB11, NDUFB2, NDUFB3, NDUFB4, NDUFB6, NDUFB7, NDUFB9, NDUFC1, NDUFS2, NDUFS3, NDUFS4, NDUFS5, NDUFS6, NDUFS7, NDUFV2, NECAB3, NECTIN4, NEIL1, NEIL2, NELFCD, NENF, NET1, NETO1, NEU1, NEURL3, NFE2, NFE2L3, NFKB2, NFKBIA, NFRKB, NFS1, NGDN, NGF, NGLY1, NHERF1, NHERF2, NHP2, NINL, NIPSNAP1, NIT1, NIT2, NKPD1, NLE1, NLRC5, NME3, NMRAL1, NOB1, NOC2L, NOL3, NOM1, NOP10, NOP16, NOP2, NOP56, NOS3, NOSIP, NOVA1, NOX5, NPB, NPC1, NPC2, NPDC1, NPEPL1, NPM3, NQO1, NR2F6, NR3C1, NR4A2, NRXN1, NSDHL, NT5C, NT5DC1, NT5DC3, NTHL1, NTM, NTS, NUDC, NUDCD2, NUDT13, NUDT14, NUDT16L1, NUDT22, NUDT8, NUFIP1, NUMBL, NUP37, NUP93, NUTF2, NXN, OAS1, OAZ3, OGDH, OGDHL, OGG1, OLA1, OMA1, OPN3, ORAI1, OSBPL5, OSGEP, OSGEPL1, OST4, OSTF1, OTUB1, OTUD7A, OXA1L, OXLD1, OXSM, P2RX4, P2RY2, P3H2, P4HA3, PA2G4, PACSIN1, PACSIN3, PAFAH1B3, PAICS, PAIP2, PAK1IP1, PAK2, PAK5, PALMD, PAQR8, PARK7, PARP10, PATZ1, PBXIP1, PC, PCBD1, PCBP4, PCCB, PCED1B, PCNX4, PCSK7, PCSK9, PCTP, PCYOX1L, PCYT2, PDCD2L, PDCD5, PDCD6, PDE1A, PDE6D, PDGFB, PDHA1, PDHB, PDRG1, PDSS1, PDZD2, PDZD7, PEBP1, PEBP4, PEPD, PEX11A, PEX16, PEX2, PFDN2, PFDN4, PFDN5, PFDN6, PFKFB3, PFKL, PFKM, PFKP, PGAP6, PGBD1, PGGHG, PGK1, PGM2L1, PGP, PHB1, PHETA1, PHF11, PHF19, PHF23, PHKG2, PHLDA2, PHLDA3, PHPT1, PI4KB, PIAS3, PIAS4, PIDD1, PIGU, PIK3AP1, PIK3IP1, PIK3R3, PIM1, PIM2, PIM3, PIN1, PIN4, PINK1, PIP4K2A, PIP4K2B, PIP4P1, PITPNA, PKDCC, PKM, PKNOX1, PKP2, PKP3, PLA1A, PLA2G4F, PLCB2, PLCB3, PLCG1, PLCG2, PLCH1, PLD1, PLD2, PLEKHF1, PLEKHG3, PLEKHG5, PLEKHG6, PLEKHH3, PLIN3, PLK2, PLLP, PLPP1, PLPPR2, PLXNA1, PLXNB1, PLXNB3, PMEL, PMPCA, PMPCB, PMVK, PNKD, PNKP, PNP, PODXL, PODXL2, POFUT3, POLD1, POLDIP2, POLE4, POLG2, POLM, POLR1C, POLR1D, POLR1F, POLR1H, POLR2E, POLR2F, POLR2K, POLR2L, POLR3H, POLR3K, POMGNT1, POMP, POMT2, POP5, POPDC1, PPA1, PPA2, PPCDC, PPFIA3, PPFIA4, PPIA, PPIF, PPIL1, PPM1H, PPM1J, PPME1, PPOX, PPP1R12C, PPP1R7, PPP1R8, PPP2R2D, PPP2R5D, PPP4C, PPP5C, PPP6R2, PQBP1, PRAC1, PRAME, PRDM4, PRDX1, PRDX2, PRDX6, PREP, PREX1, PREX2, PRICKLE4, PRKAG2, PRKAR1B, PRKCH, PRKRA, PRMT1, PRMT7, PRMT9, PRODH, PROM2, PRORP, PRPF19, PRPF31, PRPF4, PRR7, PRSS22, PRSS23, PRSS8, PRXL2A, PSEN2, PSMA2, PSMA3, PSMA5, PSMA6, PSMA7, PSMB10, PSMB3, PSMB4, PSMB5, PSMB7, PSMC3IP, PSMC5, PSMD4, PSMD9, PSME1, PSME2, PSMG1, PSMG2, PSPC1, PSTK, PTGES2, PTGFRN, PTGR1, PTK2, PTK2B, PTK7, PTN, PTOV1, PTP4A3, PTPA, PTPMT1, PTPN3, PTPN6, PTPRS, PTRH1, PTRHD1, PUDP, PUS1, PUS3, PUSL1, PWP1, PXN, PYCR3, PYGL, PYM1, QTGAL, QTRT1, RAB11A, RAB17, RAB25, RAB29, RAB35, RAB3A, RAB5B, RAB9A, RABEP2, RABEPK, RABGGTA, RABIF, RABL3, RABL6, RAI14, RALB, RALGDS, RALY, RAN, RANBP10, RANBP6, RAP1B, RAP1GAP, RAPGEF4, RASAL1, RASAL3, RASSF4, RASSF7, RASSF8, RBBP7, RBFA, RBFOX2, RBM42, RBM4B, RBX1, RCAN2, RCAN3, RCBTB2, RCOR2, RDH13, REEP1, RELL2, REX1BD, RFC2, RFX5, RGL1, RGS14, RGS19, RGS4, RHBDF1, RHBDF2, RHBG, RHOB, RHOBTB2, RHOD, RHOF, RHOT2, RHOU, RHOV, RHPN1, RIDA, RILP, RILPL2, RMDN1, RMDN2, RMDN3, RNASE7, RNASEH2C, RNF115, RNF122, RNF25, RNF34, RNF43, RNF44, RNF7, RNPEP, ROGDI, ROMO1, RPAIN, RPF1, RPH3AL, RPIA, RPL10A, RPL11, RPL13, RPL18, RPL19, RPL23, RPL24, RPL26, RPL26L1, RPL27, RPL27A, RPL3, RPL31, RPL34, RPL35, RPL35A, RPL36, RPL37, RPL37A, RPL38, RPL41, RPL6, RPL7, RPL8, RPL9, RPP25L, RPP40, RPRM, RPS11, RPS14, RPS15, RPS18, RPS19, RPS20, RPS21, RPS23, RPS24, RPS25, RPS26, RPS27, RPS27A, RPS27L, RPS28, RPS29, RPS4X, RPS6KA1, RPS6KB2, RPS8, RPUSD1, RPUSD2, RPUSD4, RRAS, RRP36, RRP7A, RRP8, RRP9, RRS1, RSAD1, RSPH1, RSPO1, RTEL1, RTKN, RTL8C, RTN1, RUFY4, RUNDC3A, RUSC2, S100A10, S100A11, S100A13, S1PR3, SALL4, SAMD1, SAMD11, SAMM50, SARS2, SAT2, SBNO2, SCAMP3, SCAMP5, SCAND1, SCARB1, SCARF1, SCARF2, SCCPDH, SCFD2, SCGN, SCN2A, SCN4B, SCNN1A, SCO2, SCP2, SCRN2, SCUBE2, SDC1, SDC2, SDF2, SDHA, SDHAF1, SDHAF2, SDHB, SDHC, SDHD, SDK2, SEH1L, SELENBP1, SELENOH, SELENOT, SEMA3F, SEMA7A, SERF2, SERGEF, SERINC2, SERPINB5, SERPINH1, SERPINI1, SERTAD1, SERTAD3, SESN1, SESN3, SETMAR, SF3A3, SF3B6, SFI1, SFPQ, SFT2D3, SFXN1, SFXN2, SFXN3, SGK1, SGSH, SGSM3, SH2D2A, SH3BGRL, SH3BGRL3, SH3PXD2B, SHARPIN, SHB, SHBG, SHC2, SHKBP1, SHMT1, SIGMAR1, SIN3B, SIPA1, SIRT2, SIRT7, SKP1, SLC10A3, SLC10A5, SLC15A2, SLC15A3, SLC16A10, SLC19A1, SLC20A1, SLC23A1, SLC25A1, SLC25A10, SLC25A11, SLC25A12, SLC25A13, SLC25A20, SLC25A28, SLC25A29, SLC25A30, SLC25A4, SLC25A5, SLC27A5, SLC29A2, SLC29A4, SLC2A1, SLC2A6, SLC2A9, SLC33A2, SLC35B2, SLC35B4, SLC36A1, SLC37A4, SLC38A9, SLC39A10, SLC44A3, SLC52A3, SLC61A1, SLC6A11, SLC6A6, SLC75A1, SLC7A8, SLC9A2, SLCO4A1, SLIRP, SMAD3, SMAD6, SMAGP, SMARCA4, SMARCB1, SMARCD1, SMARCD2, SMARCD3, SMDT1, SMIM12, SMIM20, SMIM29, SMIM3, SMIM5, SMIM8, SMPDL3B, SMTN, SMUG1, SNAI1, SNAPC3, SNAPIN, SNRNP35, SNRNP70, SNRPA1, SNRPB, SNRPD2, SNRPE, SNRPF, SNRPG, SNTB2, SNX1, SNX12, SNX2, SNX21, SNX7, SOCS2, SOD1, SOX11, SOX4, SOX8, SP100, SP110, SPAG7, SPG7, SPHK1, SPIN2B, SPRR1A, SPRYD4, SPTBN5, SQOR, SRA1, SRCIN1, SREBF1, SRP14, SRRD, SSBP4, ST14, ST3GAL5, ST6GALNAC5, STAB2, STBD1, STEAP3, STIM2, STK16, STK32C, STK33, STMN3, STN1, STOML2, STRADA, STRADB, STUB1, STUM, STX10, STX18, STX3, STX4, STXBP6, SUCLA2, SUCLG1, SUCLG2, SUFU, SUGCT, SULT1A1, SUOX, SUPT4H1, SURF6, SUSD1, SUSD4, SYBU, SYNE4, SYNM, SYT4, SYT7, TACSTD2, TAF11, TAF1C, TAF5, TAF6L, TAGLN2, TAOK2, TAP1, TARBP1, TARBP2, TARS2, TAS1R1, TATDN1, TBC1D10A, TBC1D13, TBC1D22A, TBCA, TBCB, TBCC, TBCE, TBK1, TBKBP1, TBX3, TCERG1, TCIRG1, TDRKH, TEAD2, TEF, TEPSIN, TFB1M, TFEB, TFF2, TFR2, THAP3, THAP8, THBS4, THOP1, THYN1, TIGD5, TIMM13, TIMM17B, TIMM22, TIMM50, TIMM8A, TIMM8B, TINF2, TIPARP, TIPIN, TKFC, TKT, TLCD1, TLE2, TLE5, TLE6, TLL1, TLL2, TLR5, TM2D1, TM7SF2, TMBIM4, TMC1, TMC6, TMC7, TMCO6, TMED3, TMEM116, TMEM120A, TMEM120B, TMEM126A, TMEM126B, TMEM131L, TMEM132A, TMEM132B, TMEM134, TMEM138, TMEM141, TMEM147, TMEM14B, TMEM14C, TMEM150A, TMEM160, TMEM177, TMEM184A, TMEM184C, TMEM203, TMEM219, TMEM223, TMEM25, TMEM256, TMEM259, TMEM38A, TMEM45B, TMEM53, TMEM54, TMEM60, TMEM63B, TMEM69, TMEM70, TMEM79, TMEM86A, TMEM97, TMPRSS11D, TMPRSS11E, TMPRSS11F, TMPRSS2, TMUB1, TNFRSF10A, TNFRSF10C, TNFRSF12A, TNK1, TNPO2, TOLLIP, TOM1, TOMM22, TOMM34, TOMM5, TOMM6, TOMM7, TOP3B, TOX2, TP53I3, TPBG, TPI1, TPK1, TPM1, TPP1, TRA2A, TRADD, TRAF2, TRAF4, TRAM1L1, TRAP1, TRAPPC1, TRAPPC3, TRAPPC5, TRERF1, TREX1, TRIAP1, TRIM3, TRIM38, TRIM65, TRIT1, TRMT1, TRMT10C, TRMT2A, TRMU, TRNP1, TRNT1, TRPT1, TRPV6, TSC22D1, TSEN34, TSEN54, TSFM, TSG101, TSKU, TSPAN14, TSPAN31, TSPAN5, TSPAN8, TSPO, TSR1, TST, TTC21B, TTC38, TTC5, TTF1, TTLL12, TUB, TUBA1A, TUBA1B, TUBA3E, TUBA4A, TUBA4B, TUBB, TUBB2A, TUBG1, TUBG2, TUFM, TUSC2, TXN, TXN2, TXNDC17, TXNL4A, TXNRD2, TYRO3, TYW1B, TYW2, UBA1, UBA7, UBAC1, UBAC2, UBB, UBC, UBE2G2, UBE2J2, UBE2L3, UBE2N, UBE2T, UBE3D, UBL4A, UBL5, UCKL1, UCP2, UFC1, UFSP1, ULK3, UMPS, UNC5A, UNC93B1, UQCC1, UQCC2, UQCC3, UQCC4, UQCC5, UQCC6, UQCR10, UQCR11, UQCRB, UQCRC1, UQCRC2, UQCRFS1, UQCRH, UQCRQ, USE1, USF1, USP18, USP27X, USP43, USP5, UTP3, UTS2B, UVRAG, UXS1, VAC14, VAMP3, VAMP8, VASH2, VASP, VAT1, VBP1, VIM, VIPR1, VKORC1, VPS16, VPS18, VPS33A, VPS33B, VPS37B, VPS72, VRK3, VSIG10L, WARS2, WASHC3, WBP1, WDR12, WDR3, WDR44, WDR46, WDR55, WDR59, WDR6, WDR75, WDR77, WNK2, WNT10B, WNT7B, XIRP2, YARS2, YBX1, YDJC, YWHAH, ZBTB17, ZBTB7C, ZC3H12A, ZC3H8, ZC4H2, ZCCHC3, ZDHHC13, ZDHHC18, ZDHHC3, ZFP36, ZFPM1, ZFTA, ZFYVE21, ZFYVE28, ZKSCAN4, ZMAT5, ZMYM3, ZNF232, ZNF287, ZNF337, ZNF385B, ZNF428, ZNF433, ZNF480, ZNF485, ZNF511, ZNF513, ZNF581, ZNF593, ZNF668, ZNF692, ZNF764, ZNF775, ZNF784, ZNF787, ZNF823, ZNF830, ZNG1B, ZNHIT1, ZNHIT2, ZNRF1, ZSCAN2, ZSCAN21, ZSWIM6
